Paper: PMC4479346
Gene lists read by software from the paper's tables and supplementary files (Rummagene). Names were converted to human gene symbols, whatever the organism studied; row order is not kept.

Column: 12864_2015_1686_MOESM1_ESM.docx-0-Gene
Genes (272): ABRA, ACTC1, ACTN2, ADAM11, ADAM23, ADCY5, ADPRHL1, AKAP6, ALDOC, ALPK2, ALPK3, ANGPTL7, ANKRD1, ANKRD2, ANO5, APOBEC2, ART3, ASB11, ASB15, ASB18, ASB2, ASPN, ATP1A2, ATP1A3, B3GALT2, BCO2, BMP10, C10orf71, C14orf180, C1QTNF9, CACNA1C, CAMK2B, CAND2, CASQ2, CAV3, CAVIN4, CCDC141, CDH13, CDH19, CDH2, CFAP61, CHRM2, CHRNE, CKMT2, CLGN, CMYA5, COL21A1, COLQ, COQ10A, CORIN, COX6A2, COX7A1, CRIP3, CRYAB, CRYM, CSDC2, CSRP3, CTAG2, CTNNA3, CYP2J2, DAND5, DCAF8, DCLK2, DCUN1D2, DHRS7C, DIPK1C, DIRAS1, DKK3, DNAAF3, DOK7, DTNA, EBF2, EEF1A2, ERBB4, ESRRB, FABP3, FAM110B, FAM216B, FBXL22, FBXO40, FGF1, FGF12, FGF18, FHL2, FHOD3, FILIP1, FITM1, FITM2, FLNC, FPGT-TNNI3K, FRMD3, FRMD5, FSD2, GABRA4, GABRB1, GATA4, GHRH, GJA3, GLP1R, GPR22, GRIN2C, GRM1, GSG1L, GUCA1C, HACD1, HAND1, HCN2, HCN4, HHATL, HJV, HRC, HSPB2, HSPB3, HSPB7, HSPB8, IGSF5, IRX6, ITGB1BP2, KBTBD12, KCNA5, KCNE1, KCNIP2, KCNJ3, KCNJ4, KLHL31, KLHL38, LDB3, LMAN1L, LMOD2, LMOD3, LPL, LRRC10, LRRC14B, LRRC2, LRRC20, LRRC39, LRRC49, LSMEM2, MASP1, MLF1, MLIP, MTUS2, MYBPC3, MYBPHL, MYH6, MYH7, MYH7B, MYL2, MYL3, MYL4, MYL7, MYLK3, MYO18A, MYO18B, MYOM1, MYOM2, MYOM3, MYOZ2, MYPN, MYZAP, NALF2, NDRG4, NEBL, NES, NEXN, NKX2-5, NMRK2, NPPA, NPPB, NRAP, NT5C1A, NTMT2, OXCT1, P2RX3, PALM2AKAP2, PAQR9, PDE1C, PDE3A, PDE4DIP, PFKM, PGAM2, PKP2, PLA2G5, PLCL1, PLCXD3, PLN, PLPP7, POPDC1, POPDC2, POPDC3, PPFIA4, PPM1J, PPP1R14C, PPP1R1C, PPP1R3A, PRKAA2, PTGES3L, PTP4A3, PXDNL, QRFPR, RAB9B, RASL11B, RBFOX1, RBM20, RBM24, RBPMS2, RCAN2, RD3L, RNF103-CHMP3, RPL3L, RYR2, S100A1, SAMD4A, SBK2, SBK3, SCHIP1, SCN2B, SCN5A, SGCA, SGCD, SGCG, SGSM1, SH3BGR, SH3RF2, SHD, SLC25A4, SLC27A6, SLC2A4, SLC4A3, SLC8A1, SMCO1, SMPX, SMYD1, SORBS2, SPHKAP, SPTB, SRL, SRPK3, ST8SIA2, ST8SIA5, SYNDIG1, SYNPO2L, SYNPR, TBX20, TBX5, TCAP, TCF15, TECRL, TENM2, THBS4, TMEM178B, TMEM182, TMEM71, TNNC1, TNNI3, TNNI3K, TNNT2, TPM1, TRDN, TRIM54, TRIM55, TRIM63, TSPAN9, TTN, TUBA8, TXLNB, TYRP1, UNC45B, VWC2, XIRP1, XIRP2, ZFP57

Column: 12864_2015_1686_MOESM3_ESM.docx-0-Gene
Genes (342): ABLIM2, ABRA, ACHE, ACTA1, ACTN2, ADCY2, ADPRHL1, ADSS1, AGBL1, ALPK2, ALPK3, AMPD1, ANK1, ANKRD2, ANKRD23, ANO5, APOBEC2, ARPP21, ART1, ART3, ART5, ARX, ASB10, ASB11, ASB12, ASB14, ASB15, ASB16, ASB18, ASB2, ASB4, ASB5, ATP1A2, ATP1B4, ATP2A1, ATP2B2, BEST3, BIN1, C10orf71, C1QTNF9, C1orf167, CA14, CA3, CACNA1S, CACNB1, CACNG1, CACNG6, CALML6, CAMK2A, CAMK2B, CAND2, CAP2, CARNS1, CASQ1, CAV3, CAVIN4, CCDC28B, CDH15, CDNF, CECR2, CFAP46, CFAP61, CHRNA1, CHRNA10, CHRND, CHRNG, CIMIP2B, CIROZ, CKM, CKMT2, CLCN1, CLIC5, CLTCL1, CMYA5, CNKSR1, COQ10A, CORO6, COX6A2, COX7A1, CSRP3, DCD, DCUN1D2, DDIT4L, DDN, DENND2C, DHRS7C, DNAJB5, DOK5, DUSP26, DUSP29, EEF1A2, EN1, ENO3, EXTL1, EYA4, FABP3, FBP2, FBXO40, FEM1A, FGF6, FHL3, FITM1, FLNC, FNDC5, FSD2, FZD9, GADL1, GAMT, GAS2L2, GBX1, GHR, GPR157, GSDMC, HHATL, HJV, HOXC10, HOXC9, HRC, HSPB2, HSPB3, HSPB6, HSPB7, IDI2, IGFN1, IL17D, IP6K3, ITGB1BP2, JPH1, JPH2, JSRP1, KBTBD12, KBTBD13, KCNA7, KCNJ11, KCNJ12, KCNQ5, KCNS3, KCNT1, KLHL30, KLHL31, KLHL33, KLHL34, KLHL38, KLHL40, KLHL41, KY, LBX1, LDB3, LINGO4, LMCD1, LMO1, LMOD2, LMOD3, LRRC14B, LRRC2, LRRC20, LRRC30, LRRC38, LRRC39, LSMEM1, LSMEM2, MAFA, MAMSTR, MAP6D1, MAPK12, MLF1, MLIP, MN1, MSS51, MSTN, MUSTN1, MYADML2, MYBPC1, MYBPC2, MYBPH, MYF5, MYF6, MYH1, MYH2, MYH4, MYH7, MYH7B, MYH8, MYL1, MYL11, MYL2, MYL3, MYLK2, MYLK3, MYLK4, MYO18A, MYO18B, MYOD1, MYOG, MYOM1, MYOM2, MYOM3, MYOT, MYOZ1, MYOZ3, MYPN, NANOS1, NEB, NEURL1, NEXN, NKAIN1, NMRK2, NOS1, NPHP1, NRAP, NT5C1A, OBSCN, P2RX6, P2RY2, PACSIN3, PADI2, PAX3, PAX7, PDE4DIP, PDLIM3, PEBP4, PERM1, PFKFB1, PFKM, PGAM2, PGPEP1L, PHKA1, PHKG1, PIGY, PITX2, PITX3, PKIA, PLAAT1, PLCD4, PLN, PLPP7, POPDC1, POPDC3, PPDPFL, PPM1J, PPP1R1A, PPP1R27, PPP1R3A, PPP1R3C, PPP2R3A, PRKAG3, PRKCQ, PROB1, PRPH2, PRR33, PRSS56, PTGES3L, PTGES3L-AARSD1, PTP4A3, PVALB, PYGM, RAPSN, RBFOX1, RBM24, RGS9BP, RPL3L, RTN2, RXRG, RYR1, RYR3, S100A1, SAMD4A, SBK1, SCN4A, SEMA6C, SGCA, SGCG, SH2B2, SH3BGR, SIM2, SIX1, SIX2, SIX4, SLC25A4, SLC29A2, SLC2A4, SLC36A2, SLC8A3, SLN, SMCO1, SMPX, SMTNL1, SMTNL2, SMYD1, SNAI3, SPEG, SPTB, SRL, SRPK3, ST8SIA5, STAC3, STIMATE-MUSTN1, SYNC, SYNPO, SYNPO2, SYNPO2L, SYPL2, TAL2, TBX1, TBX15, TCAP, TCEA3, TCF15, TEAD4, TMEM182, TMEM233, TMEM266, TMEM38A, TMEM52, TMOD4, TNNC1, TNNC2, TNNI1, TNNI2, TNNT1, TNNT3, TPM1, TPM2, TPM3, TRDN, TRIM54, TRIM55, TRIM63, TRIM7, TRIM72, TTN, TUBA8, TXLNB, UCP3, UNC45B, UPK3A, USP2, USP6, VGLL2, XIRP1, XIRP2, YIPF7

Column: 12864_2015_1686_MOESM2_ESM.docx-0-Gene
Genes (44): ADAM11, ANKRD2, BMP10, CFAP61, CHRNE, CORIN, CRIP3, DCAF8, DHRS7C, DNAAF3, FAM216B, FGF18, FHL2, GABRA4, GHRH, GRIN2C, GRM1, GSG1L, GUCA1C, HAND1, IRX6, KBTBD12, KCNA5, KCNIP2, KCNJ3, LMAN1L, LPL, MYBPC3, MYBPHL, MYH6, MYH7, MYL2, MYL3, MYL4, NALF2, NPPA, SBK2, SBK3, SGSM1, SHD, ST8SIA2, SYNPR, THBS4, XIRP2
